Paper: PMC5526052
Gene lists read by software from the paper's tables and supplementary files (Rummagene). Names were converted to human gene symbols, whatever the organism studied; row order is not kept.

Column: v1.xml-Table_1-Mutation
Genes (8): ASXL1, DNMT3A, IDH1, IDH2, KIT, NPM1, NRAS, TET2
